Paper: PMC6122351
Gene lists read by software from the paper's tables and supplementary files (Rummagene). Names were converted to human gene symbols, whatever the organism studied; row order is not kept.

Column: oncotarget-09-32362.nxml--Gene
Caption: gene may be an unreliable biomarker. To exemplify a personalized differential expression analysis, Table **4**  Drugs associated to overexpressed genes in triple-negative breast cancer skin metastasis sample P33T (TruSeq RNA Access, targeted RNA-Seq)RAD51TOP2AAURKBAURKACHEK1CHEK2NOTCH1PARP1PIK3R2RRM1SYKCDK4AKT1MAP2K1ALKERBB3
Genes (16): AKT1, ALK, AURKA, AURKB, CDK4, CHEK1, CHEK2, ERBB3, MAP2K1, NOTCH1, PARP1, PIK3R2, RAD51, RRM1, SYK, TOP2A

Column: oncotarget-09-32362-s002.xlsx-SuppTable_16-Supplementary_Table_16_Significantly_differentially_expressed_genes_in_halved_normal_breast_sample_P48_FFPE_fat_free_vs_FF_some_fat_content
Caption: fold change less than or equal to 2, depending on kits and asservation methods. **Supplementary Tables 1–5**
Genes (114): ABTB3, ACTA2, AJUBA, AKAP6, ANK3, ANO1, B3GNT7, C12orf75, CCDC8, CD9, CFAP91, CFB, CNN1, CNTN1, COL14A1, COL16A1, COL17A1, COL8A2, CRABP2, CRISPLD1, CRISPLD2, DHDDS, DKK3, DMKN, DOCK5, DSP, DUOX1, EEIG1, ETNK2, FAAH2, FBXO2, FGFR2, FHOD3, FLNC, FRAS1, FRMD6, FZD7, GAL3ST4, GNB5, GRAMD2B, HDC, HEPH, HUNK, IL17RD, IRF6, ISM1, ITGA3, ITGB4, ITGB8, ITGBL1, KCNMB1, KLF12, KLHL13, LAMA3, LAMB3, LAMC2, LAPTM4B, LAYN, LMO7, LRFN5, LRP4, LRRC1, LRRN1, MCTP2, MDK, MEGF6, MXRA5, MYH11, MYLK, NAALADL2, NALCN, NAV2, NFASC, NGFR, NUP210, PAK3, PCDH7, PDE4B, PDLIM3, PDLIM4, PDPN, PERP, PISD, PLXNC1, PODXL2, PRDX6, PTGFRN, RAI14, RBBP8, RELN, RUNX2, SCARA3, SEMA3D, SFRP2, SLC22A17, SLC7A5, SLIT2, SORBS2, SOX9, TES, TGFB3, TIAM1, TMED3, TNS4, TRIM29, TRO, TUBB2B, TVP23C, VCAN, VLDLR, WEE1, ZNF33B, ZNF483, ZNF681

Column: oncotarget-09-32362-s002.xlsx-SuppTable_19-Supplementary_Table_19_Cancer_Biomarker_database_from_Cancer_Genome_Interpreter_December_5_2017
Caption: fold change less than or equal to 2, depending on kits and asservation methods. **Supplementary Tables 1–5**
Genes (183): ABL1, AKT1, AKT2, AKT3, ALK, ANXA1, APC, AR, ARAF, AREG, ARID1A, ATM, ATR, AURKA, B2M, BAP1, BCL2, BCL6, BCOR, BRAF, BRCA1, BRCA2, BTK, CA9, CBL, CCND1, CCND2, CCND3, CCNE1, CD274, CD69, CDH1, CDK12, CDK4, CDK6, CDKN1A, CDKN1B, CDKN2A, CDKN2B, CDKN2C, CHEK2, CRBN, CRLF2, CSF1R, CSF3R, CTNNB1, CYP17A1, DDR2, DNMT3A, DPYD, EGFR, EPHA2, EPHA3, ERBB2, ERBB3, ERBB4, ERCC1, ERCC2, ERCC4, ERCC6, EREG, ESR1, EZH2, FANCA, FANCC, FAT1, FBXW7, FGF3, FGF4, FGFR1, FGFR2, FGFR3, FGFR4, FLCN, FLT1, FLT3, FOXA1, FRS2, G6PD, GATA3, GLI2, GNA11, GNAQ, GNAS, HDAC2, HGF, HIF1A, HRAS, IDH1, IDH2, IGF1R, IGF2, IL7R, INPP4B, JAK1, JAK2, JAK3, KCNJ5, KDR, KIT, KMT2A, KMT2D, KRAS, LRP1B, MAP2K1, MAP2K2, MCL1, MDM2, MDM4, MET, MITF, MKI67, MPL, MSH3, MTOR, MYC, MYCN, MYD88, NF1, NF2, NOTCH1, NOTCH2, NPM1, NRAS, NRG1, NTRK1, NTRK3, NUTM1, PAK1, PALB2, PBRM1, PDGFB, PDGFRA, PDPK1, PIK3CA, PIK3CB, PIK3R1, PIK3R2, PLCG2, PML, POLE, PRKCH, PTCH1, PTEN, PTPRD, RAC1, RAD50, RAD51C, RAF1, RB1, RET, RICTOR, RNF43, ROS1, SERPINB3, SETD2, SF3B1, SH2B3, SLC29A1, SLC44A4, SMARCA1, SMARCA4, SMARCB1, SMO, SRSF2, STAG2, STK11, SUZ12, SYK, TERT, TMPRSS2, TOP2A, TP53, TPMT, TSC1, TSC2, TUBB3, U2AF1, UGT1A1, VEGFA, VHL, ZBTB16, ZNRF3
